Paper: PMC8802422
Gene lists read by software from the paper's tables and supplementary files (Rummagene). Names were converted to human gene symbols, whatever the organism studied; row order is not kept.

Column: 12967_2021_Article_3225.nxml--Core_genes
Caption: lower in HCC tissues than in adjacent normal tissues (all P < 0.001, Table **4**)  The expression levels of core genes in HCC tissues and the correlation between core genes and LINC01146rFETUBNormal tissueTTRLPAALDH8A1SERPINA4AGXTAPOHSERPINF2F13BORM2KNG1F11
Genes (12): F13B F11 ALDH8A1 FETUB LPA AGXT KNG1 SERPINA4 SERPINF2 ORM2 APOH TTR
